Source: Rummagene, which extracts columns of genes from supplementary tables. Genes are given as human symbols even where the study used another organism, and not in the table's order.

Genes (13): ASPG, AUTS2, DAB1, GIGYF2, GLRB, IRS1, KCNK5, LRATD1, RAB5A, SLC35A1, TMEM218, TTC13, TTC9
Column: ijms-26-03141.nxml-Table_2-Unnamed_6

Paper: PMC11988732
